Source: Rummagene, which extracts columns of genes from supplementary tables. Genes are given as human symbols even where the study used another organism, and not in the table's order.

Genes (18): CSRP2, SMARCD3, WDR5, PRMT5, PIAS1, SUV39H1, HDAC9, EZH2, SMARCA4, KDM3A, PITX2, EP300, KLF4, TET2, SRF, PRDM6, NKX3-2, SMYD2
Column: cells-13-00168.nxml-Table_1-Gene

Genes (9): PBRM1, SMARCC2, SMARCA2, PHF10, SMARCB1, SMARCE1, SMARCC1, SMARCA4, ARID2
Column: cells-13-00168.nxml-Table_2-HUGO_Name

Genes (7): SMARCA4, SMARCD1, SMARCE1, SMARCD3, SMARCA2, SMARCB1, SMARCC1
Column: cells-13-00168.nxml-Table_3-SWI_SNF_Subunit

Paper: PMC10814623
